Source: Rummagene, which extracts columns of genes from supplementary tables. Genes are given as human symbols even where the study used another organism, and not in the table's order.

Genes (9): SMARCD3 GBP5 CREB5 MPO GBP2 GPI VAMP5 DYSF FCGR3B
Column: media-1.docx-1-Gene_Name; media-1.docx-3-Gene
Caption: This yielded a mean of 33,016,810 reads per sample (range: 11,176,564 to 57,039,590 reads; **Figure S1**)

Genes (7): GBP1 STAT1 GBP4 GBP5 CASP4 GBP2 MARCO
Column: media-1.docx-6-Gene
Caption: This yielded a mean of 33,016,810 reads per sample (range: 11,176,564 to 57,039,590 reads; **Figure S1**)

Paper: PMC9882491
